Paper: PMC3392817
Source: Rummagene, which extracts columns of genes from supplementary tables. Genes are given as human symbols even where the study used another organism, and not in the table's order.

Column: ar3706.nxml--Cytokine
Caption: the analytical premise, these were considered to reflect activation of canonical immune pathways (Table **2**)  Identification of immune response profiles by means of principal components analysis*IL-17GM-CSFIL-1βIL-2IL-4IL-5IL-13IL-10IL-12IFN-γMCP-1MIP-1βIL-6TNF-αIL-8IL-7G-CSF
Genes (9): CCL2 IL10 IL13 IL17A IL2 IL4 IL5 IL6 IL7
